Source: Rummagene, which extracts columns of genes from supplementary tables. Genes are given as human symbols even where the study used another organism, and not in the table's order.

Genes (6): SLC7A11 PTGS2 HMOX1 GAPDH CHAC1 NOS2
Column: TACS_A_2589556_SM8528.docx-0-Gene

Paper: PMC12679854
